Gene lists read by software from the paper's tables and supplementary files (Rummagene). Names were converted to human gene symbols, whatever the organism studied; row order is not kept.

Genes (9): TSHZ1, PCYT1A, CAT, ATM, GAA, SERPINA1, TAT, FLVCR2, DOCK11
Column: mmc10.xlsx-Combo_Residues_and_Codons-Original_codon

Genes (27): TNF, CA2, KRT15, KRT33A, GLUD1, KRT2, LTF, ANXA5, KRT1, LALBA, AMY1B, PRSS1, MB, CA1, CSN3, C5, CAT, CKM, ALB, HARS1, CSN2, KRT34, ALDOA, SERPINC1, CSN1S1, KRT9, CTSD
Column: mmc11.xlsx-psm-Gene

Genes (7): KRT2, LYZ, KRT1, KRT9, PRSS1, KRT10, C5
Column: mmc12.xlsx-psm-Gene

Genes (6): KRT9, KRT1, KRT2, KRT10, C5, LYZ
Column: mmc13.xlsx-psm-Gene

Paper: PMC12800693
